Paper: PMC10335657 (part 3 of 4)
Source: Rummagene, which extracts columns of genes from supplementary tables. Genes are given as human symbols even where the study used another organism, and not in the table's order.

Column: pbio.3002164.s020.xls-Sheet1-Symbol
Caption: resulted in major expression changes at the transcript and protein levels (Figs 4B, 4C, **S7**)  Isoforms showing a significant alteration in transcript expression upon temperature changes in wild-type cells.Information about all 2,445 isoforms showing a significant alteration of DGE values (i.e., transcript abundance) upon temperature changes from 32°C to 39°C in wild-type cells is deposited in the table. Columns A-D depict the RefSeq IDs, gene symbols, as well as chromosome and strand information of the corresponding isoforms. Columns E-M contain the DGE values for each of the 3 technical replicates in control (WT) cells at all 3 tested temperatures, namely 32°C, 37°C, and 39°C. Columns N-Q depict the slope and intercept values as well as corresponding P values and Benjamini–Hochberg corrected P values, respectively, of the linear regression, using temperature as independent and DGE values as dependent variables.(XLS)  Click here for additional data file
Genes (2273): AAMDC AAMP AARS2 ABCB9 ABCC3 ABCC5 ABCD3 ABCG1 ABHD10 ABHD12 ABHD2 ABHD5 ABHD6 ABHD8 ABITRAM ACAA2 ACADVL ACAP1 ACBD6 ACER2 ACO1 ACO2 ACOT7 ACOT8 ACSL1 ACTA2 ACTN1 ACTN4 ACTR1A ACTR2 ACTR3 ADAM12 ADAM15 ADAM19 ADAMTS14 ADAMTSL4 ADCY1 ADD3 ADGRB1 ADGRB2 ADGRE1 ADGRL1 ADGRL3 ADIPOR1 ADIRF ADM2 ADORA1 ADSL AFAP1L1 AGBL5 AGL AGRN AGTRAP AHCY AHI1 AHNAK AHNAK2 AHSA1 AIG1 AIP AJUBA AK2 AKAP1 AKAP8 AKIP1 AKR7A2 AKT1S1 ALAS1 ALDH18A1 ALDH1B1 ALDH2 ALDH3B1 ALDH4A1 ALDH6A1 ALDOA ALDOC ALG12 ALG6 ALKBH3 ALKBH5 AMDHD2 AMFR AMIGO2 AMOT AMOTL2 AMPH AMZ2 ANAPC11 ANAPC15 ANAPC7 ANKHD1 ANKIB1 ANKRD1 ANKRD10 ANKRD40 ANO10 ANP32A ANTXR1 ANXA2 ANXA4 ANXA5 ANXA6 AOPEP AP1AR AP1M1 AP1S1 AP1S2 AP2S1 AP3D1 AP3M1 AP5Z1 APBB2 APC2 APLP1 APMAP APOBEC3A_B APOBEC3B APOL2 APOL6 APPBP2 APRT AQP11 ARAF ARAP1 ARB2A ARCN1 ARF1 ARF3 ARFIP2 ARG2 ARHGAP23 ARHGAP26 ARHGAP28 ARHGEF18 ARHGEF19 ARHGEF37 ARIH2 ARL16 ARL2 ARL6IP1 ARL6IP4 ARL6IP5 ARLN ARPC4 ARPC4-TTLL3 ARSJ ARSK ASAH1 ASAP3 ASCC2 ASCC3 ASF1A ASNS ASPH ASPHD2 ASS1 ASTN2 ATF2 ATF3 ATF4 ATF6 ATG12 ATG2A ATG4B ATL3 ATP13A2 ATP1A1 ATP2C1 ATP5F1D ATP5IF1 ATP5MC2 ATP5MG ATP5MJ ATP5MK ATP6V0D1 ATP6V0E1 ATP6V1D ATP9A ATPSCKMT AURKC AZI2 AZIN1 B3GALNT2 B3GNT3 B9D1 BAAT BABAM1 BABAM2 BAG1 BAG2 BAG3 BATF2 BBIP1 BBLN BBS4 BBS9 BBX BCAP31 BCAT1 BCCIP BCDIN3D BCKDHA BCL11A BCOR BEAN1 BEST4 BEX3 BEX5 BFAR BHLHE40 BHLHE41 BICC1 BLVRA BMP1 BMP2 BMP4 BMP7 BMS1 BNIP3 BNIP3L BOD1 BORCS8-MEF2B BRD4 BRK1 BROX BRWD3 BSCL2 BTBD19 BTBD2 BTF3 BTG2 BTN2A1 BTN3A2 BTN3A3 BUB3 BUD31 C11orf58 C11orf71 C19orf33 C19orf53 C1GALT1 C1QL1 C1QTNF2 C1S C1orf50 C22orf23 C22orf39 C5orf24 C8orf76 C8orf82 CABIN1 CABLES2 CACFD1 CACNB1 CACNB3 CACNG6 CACUL1 CACYBP CADM1 CADPS2 CALB2 CALCOCO2 CALD1 CALM2 CALM3 CALR CAMKK2 CANT1 CANX CAP1 CAP2 CAPG CAPN1 CAPN15 CAPN2 CAPNS1 CAPRIN1 CAPZA1 CARD8 CARS1 CASC3 CAT CATSPER1 CAV1 CAVIN2 CBX1 CBX6 CBY1 CCBE1 CCDC102A CCDC106 CCDC112 CCDC167 CCDC57 CCDC69 CCDC80 CCDC85B CCDC86 CCDC88B CCDC90B CCL2 CCM2 CCN1 CCN2 CCNB1 CCNB1IP1 CCNC CCND1 CCND3 CCNJL CCNO CCT3 CCT4 CCT5 CCT6A CCT7 CCT8 CD109 CD164 CD320 CDC34 CDC42 CDC42BPB CDC42EP1 CDC50A CDC6 CDCA5 CDH15 CDH2 CDIP1 CDK2AP1 CDK2AP2 CDK4 CDK5 CDK5R2 CDKN1A CDKN1B CDKN2B CDKN2D CDR2L CDRT4 CEBPD CEBPG CEBPZ CEMIP2 CENPM CEP104 CEP250 CEP41 CEP72 CETN2 CFAP44 CFDP1 CFL1 CHAC1 CHCHD6 CHIC2 CHID1 CHMP4A CHMP4B CHMP6 CHMP7 CHORDC1 CHPF CHPT1 CHRNA3 CHRNA5 CHST12 CHST3 CHST6 CHSY1 CHTF8 CHURC1-FNTB CIAO2B CIRBP CISD1 CISD3 CITED2 CIZ1 CKB CKS2 CLIC4 CLIP4 CLN6 CLNS1A CLSTN1 CMBL CMPK1 CMTM7 CMTM8 CNBP CNDP2 CNN2 CNN3 CNP CNPY2 CNPY3 CNPY4 CNRIP1 CNST CNTNAP1 COA5 COA8 COASY COG4 COL11A1 COL12A1 COL1A1 COL3A1 COLGALT1 COMMD4 COMT COMTD1 COPA COPRS COPS2 COPS3 COPS8 COPZ1 COQ3 COQ9 CORO1C COX15 COX16 COX4I1 COX6C COX7A2L COX7C CPA4 CPNE1 CPSF2 CRABP2 CRACD CREB5 CREBL2 CRELD1 CRELD2 CRMP1 CRTC3 CRYBB1 CRYZ CSDC2 CSDE1 CSE1L CSGALNACT1 CSNK1A1 CSPG5 CSRNP1 CSTB CSTF2T CSTF3 CSTPP1 CTAG2 CTDNEP1 CTH CTIF CTNNAL1 CTSB CTSC CTSO CUEDC1 CUEDC2 CUX1 CXADR CXCL12 CXCL14 CXCL8 CYB561A3 CYB5A CYB5R3 CYFIP2 CYP11A1 CYP39A1 CYP4V2 CYS1 DAAM2 DAZAP2 DBNL DCAF1 DCBLD2 DCHS1 DCLRE1C DCP1A DCP2 DCTN1 DCTN3 DCTN4 DCXR DDHD2 DDIT3 DDX18 DDX19A DDX19B DDX21 DDX23 DDX47 DDX50 DDX60 DECR2 DEF6 DEF8 DENND11 DENND2B DENND6A DEPP1 DESI1 DEUP1 DFFA DHCR24 DHPS DHRS11 DHX32 DHX36 DHX9 DIAPH3 DIDO1 DIPK1A DIS3 DKC1 DLGAP4 DMAC2 DMAC2L DNAAF10 DNAAF11 DNAH5 DNAJA1 DNAJB1 DNAJB11 DNAJB2 DNAJB6 DNAJC11 DNAJC18 DNAJC4 DNAJC8 DNAL4 DNHD1 DNPEP DOCK4 DOCK6 DONSON DPAGT1 DPP9 DPYSL2 DPYSL3 DRAP1 DRC9 DRD1 DSCC1 DSG2 DTNB DTX2 DUSP12 DUSP15 DUSP2 DUSP22 DUSP28 DUSP8 DVL3 DYNC1LI2 DYNLL1 DYNLL2 EAPP EBF4 ECE1 ECE2 ECH1 ECI1 EDF1 EED EEF1A2 EEF1AKMT2 EEF1G EEF2 EEF2KMT EFEMP1 EFEMP2 EFHD2 EFL1 EFNB1 EFR3A EGFL7 EGLN2 EGR1 EHD2 EHD3 EIF1 EIF2A EIF2AK1 EIF2S3 EIF4A2 EIF4A3 EIF4E2 EIF4E3 EIF4EBP1 EIF4EBP2 EIF4G2 EIF6 ELAC2 ELAPOR1 ELFN2 ELK3 ELMO2 ELOB ELOVL5 ELOVL7 ELP3 EMC3 EMD EMG1 EMILIN1 EMP3 ENAH ENC1 ENDOD1 ENDOV ENO1 ENO2 ENO3 ENPP5 EP400 EPB41L4A EPB41L5 EPDR1 EPHA10 EPHB2 EPHB4 EPHX1 EPHX2 ERAP1 ERBB3 ERC1 ERCC1 ERF ERG28 ERGIC2 ERICH2 ERMP1 ERO1A ERP29 ERP44 ETV4 EXOSC7 EXOSC9 EXT1 EYA3 EZR F13A1 F2R F2RL2 FADD FAH FAM107B FAM111A FAM114A1 FAM120A FAM120B FAM120C FAM131C FAM149B1 FAM167A FAM204A FAM20C FAM234A FAM234B FAM24B FAM43A FAM78B FAM81A FAM91A1 FANCF FARP1 FARSA FAS FASN FBL FBRS FBXL18 FBXL8 FBXO22 FBXO9 FBXW4 FBXW5 FDXR FERMT1 FERRY3 FEZ2 FGF2 FHIP2B FHL2 FHL3 FIS1 FIZ1 FKBP1A FKBP3 FKBP4 FKBP9 FLRT2 FLT3LG FN1 FNBP1 FNBP1L FNDC4 FNTB FOSL2 FOXC1 FOXM1 FOXRED2 FPGS FRMD5 FSCN1 FST FTO FTSJ1 FUS FUT8 FXYD5 FYCO1 G3BP1 G6PC3 GABRA3 GADD45A GALK1 GALNT16 GALNT6 GALNT7 GAPDH GAR1 GART GAS1 GAS2L1 GASK1B GATD3 GBE1 GBP4 GCFC2 GDAP2 GDF11 GDF15 GDI1 GDPD5 GEMIN7 GET3 GET4 GFER GFM2 GGCX GINS2 GIPC1 GJA1 GK5 GLG1 GLI4 GLIPR2 GLS GMDS GNAS GNB5 GNG11 GNMT GNPAT GOLGA8B GORASP1 GOSR2 GOT2 GPC1 GPC4 GPNMB GPR162 GPR27 GPR39 GPRC5A GPX1 GPX4 GPX8 GRAMD1A GRB10 GRHPR GRINA GRK3 GRK6 GSDME GSK3B GSPT1 GSTA4 GSTK1 GSTM4 GSTO1 GTF2E2 GTF3C4 GTPBP1 GUCA1B GUCY1A2 GUF1 GUSB GXYLT2 H2AJ H2AZ1 H2AZ2 H2BC12 H2BC21 H2BC5 H3-3B H3C10 H6PD HACL2 HADH HAGHL HAPLN2 HAPLN3 HAS2 HAT1 HAUS7 HCFC1R1 HCN2 HDAC1 HDAC2 HDAC3 HDAC4 HDAC8 HDLBP HEBP1 HEBP2 HECTD3 HELZ2 HEMK1 HERC6 HERPUD1 HGS HHAT HIBCH HIGD1A HIGD2A HIKESHI HJURP HLF HMCES HMGA1 HMGA2 HMMR HMOX2 HNMT HNRNPC HNRNPD HNRNPH3 HOMER1 HOXA7 HOXB13 HOXD9 HPRT1 HPS1 HR HRCT1 HS1BP3 HS6ST2 HSBP1 HSCB HSD17B1 HSD17B14 HSD17B4 HSDL2 HSF1 HSP90AA1 HSP90AB1 HSP90B1 HSPA13 HSPA14 HSPA4 HSPA5 HSPA8 HSPB1 HSPD1 HSPE1 HSPG2 HSPH1 HTATIP2 HTR1D HTRA2 HUNK HYOU1 ICMT ID1 IDE IER2 IER3IP1 IFI35 IFI44 IFI44L IFI6 IFIT2 IFIT3 IFITM2 IFITM3 IFT52 IFT54 IGFBP5 IGSF8 IKBIP IL17RD IL27RA IL32 IL7R ILDR2 ILF2 ILK IMMP1L IMPA2 IMPACT IMPDH1 INAFM1 ING4 INHBA INHBE INKA2 INTS5 IPO11 IPO13 IPO7 IQCB1 IQGAP1 IQSEC2 IRAK1 IRF2BP2 IRF9 ISCU ISG20 ITCH ITPA IVD IVNS1ABP JAM2 JPH1 JPH3 JPT1 JTB JUND KANSL1 KAT2A KATNAL1 KATNIP KAZALD1 KBTBD4 KCNIP1 KCNJ4 KCNMB4 KCTD12 KCTD14 KCTD17 KCTD20 KCTD21 KDELR2 KDM4B KDM4D KDSR KHDRBS3 KIAA0930 KIF13A KIF3C KIFAP3 KIFBP KIFC3 KLF5 KLHDC2 KLHDC3 KLHL2 KLHL24 KLHL4 KLK10 KMT5B KPNA2 KPNA4 KRABD3 KRT10 KRT17 KRT81 KTN1 KYAT3 L3MBTL2 LAMB3 LAMC1 LAMC3 LAMTOR2 LAMTOR3 LAMTOR4 LAPTM4A LARGE1 LARP4 LARP6 LARS1 LCOR LCTL LDB1 LDHA LDLRAD4 LDOC1 LEMD1 LENG8 LGALS8 LGMN LIF LMAN2L LMCD1 LMO4 LMTK1 LOC102724594 LOC391322 LONP2 LOX LOXL1 LPCAT1 LPCAT3 LRP3 LRP8 LRPPRC LRRC41 LRRC49 LRRC4B LRRC4C LRRC8C LRRFIP1 LRRN1 LRTOMT LSM10 LSM12 LSM5 LSM7 LSM8 LTA4H LTBP1 LTBP2 LTBP4 LUM LY6E LYRM1 LYRM4 LYRM9 LYSMD2 LZTR1 M6PR MACROH2A2 MAD2L1 MAD2L2 MAEA MAF MAFF MAFK MAGEB2 MAGEC1 MAGOHB MAGT1 MAMDC4 MAML1 MAN1A1 MAN1C1 MANBAL MANF MANSC1 MAP2K7 MAP3K1 MAP7 MAP7D1 MAPK1 MAPK14 MAPK8 MAPK8IP3 MAPK9 MAPRE3 MARCHF9 MATR3 MAX MBD1 MBD2 MBNL2 MBOAT2 MBOAT7 MBTPS1 MC1R MCCC2 MCL1 MCM3AP MCM4 MCM6 MCM7 MCOLN2 MDM2 MED10 MED13 MED13L MED27 MED28 MED9 MEF2A MEF2B MESD METRNL METTL23 METTL26 METTL3 MFAP3 MFAP5 MFGE8 MFSD12 MGAT5 MGAT5B MGLL MGME1 MGMT MGST2 MIB2 MICAL2 MICOS10 MICOS10-NBL1 MICU1 MIMS2 MINDY3 MKNK2 MKRN2 MLEC MLF2 MLLT1 MLLT11 MLLT6 MLYCD MMACHC MMP15 MMP24 MMP7 MN1 MOAP1 MOCS1 MOGS MON2 MORC4 MORF4L2 MOV10 MOXD1 MPC1 MPHOSPH6 MPI MPP3 MPRIP MPV17 MRAS MRGBP MRM1 MROH1 MRPL15 MRPL17 MRPL18 MRPL23 MRPL28 MRPL34 MRPL36 MRPL40 MRPL41 MRPL45 MRPS11 MRPS18A MRPS26 MRPS27 MRPS30 MRPS34 MS4A15 MSL1 MSL3 MSMO1 MSRA MSRB2 MT1E MT2A MTCH1 MTDH MTHFD1 MTHFD1L MTHFD2 MTHFS MTHFSD MTMR12 MTRR MUC1 MUC15 MVB12A MYC MYEOV MYH10 MYH9 MYL12A MYLK MYO18B MYO19 MYO1E MYO5A MYORG MZT2B N4BP3 NAB2 NABP2 NALF2 NAP1L1 NARS1 NAT16 NBL1 NBPF1 NCAPD2 NCAPG NCBP1 NDN NDRG3 NDUFA5 NDUFA6 NDUFA9 NDUFAF8 NDUFB10 NDUFB9 NDUFC2 NDUFC2-KCTD14 NDUFS5 NECAB2 NECTIN2 NEFL NEMP2 NENF NETO1 NEURL1B NF1 NF2 NFATC1 NFIX NFKBIA NGRN NHP2 NIBAN2 NICN1 NIFK NINJ1 NIP7 NIPAL3 NIPSNAP1 NIPSNAP2 NKX3-2 NKX6-1 NLN NLRP2 NMB NME2 NME3 NMRK1 NMT1 NNT NOL12 NOL7 NOL8 NONO NOP10 NOP2 NOP58 NOSIP NPAS1 NPAS2 NPDC1 NPL NPM1 NPRL3 NPTXR NQO1 NR1D1 NRF1 NRP1 NRXN2 NSD2 NSG1 NSMCE1 NSMCE2 NSUN2 NSUN5 NT5C NTHL1 NTNG2 NUAK1 NUCLEOLIN NUDCD3 NUDT5 NUDT8 NUP160 NUP188 NUP43 NUPR1 NUSAP1 NUTF2 NXN OAT OBSL1 ODC1 OGDH OGG1 OLFML3 ORAI3 ORC3 ORC4 OSBPL10 OSGIN1 OSMR OSR2 OST4 OSTM1 OTUB1 OTULIN OXCT1 P4HA1 P4HA2 PABPC1 PABPC4 PACS1 PAICS PAIP2 PAK1 PAK2 PAK4 PALLD PAM PANX1 PANX2 PAPOLA PAPPA PAPSS2 PARD6G PARL PARP1 PARP3 PARP6 PARP9 PARVA PATL1 PAXBP1 PBX1 PBXIP1 PCBD1 PCBP2 PCBP4 PCDHA1 PCDHA10 PCDHA11 PCDHA12 PCDHA13 PCDHA2 PCDHA3 PCDHA4 PCDHA5 PCDHA6 PCDHA7 PCDHA8 PCDHA9 PCDHAC1 PCDHAC2 PCK2 PCNA PCP4 PCYOX1L PCYT1A PDCD2 PDE5A PDGFRL PDHA1 PDIA4 PDIA6 PDK1 PDLIM2 PDLIM4 PDLIM7 PDP1 PDS5A PDXK PDZD11 PEBP1 PEMT PER1 PES1 PET117 PEX26 PEX39 PFKL PFN2 PGAP4 PGD PGK1 PGLS PGM1 PGM5 PGRMC2 PHB1 PHC2 PHETA2 PHF19 PHF20 PHF21B PHF7 PHGDH PHKB PHLDA1 PHLDA3 PHPT1 PHTF1 PHTF2 PI4K2A PI4KA PIAS2 PIAS3 PICK1 PIGBOS1 PIGF PIGG PIGL PIGN PIGS PIK3R3 PIM1 PIM3 PIN1 PIP4K2B PITPNM1 PITPNM3 PITRM1 PKIG PKP4 PLAAT4 PLAC8 PLAUR PLCB2 PLCD3 PLEKHA4 PLEKHA5 PLEKHA7 PLEKHB1 PLEKHH3 PLK2 PLLP PLOD1 PLOD3 PLPBP PLPP2 PLPP5 PLSCR3 PLXDC2 PLXNA3 PLXNB2 PMAIP1 PMEPA1 PMF1 PMF1-BGLAP PML PMM2 PMVK PNMA6A PNPLA6 PNPO POC1A POFUT1 POLD2 POLD4 POLDIP2 POLG POLH POLR1A POLR1F POLR2F POLR2J2 POMGNT1 POMGNT2 POR PPAN PPFIA1 PPFIA3 PPFIBP1 PPHLN1 PPIB PPIC PPID PPIE PPM1D PPM1H PPM1J PPME1 PPP1CC PPP1R14C PPP1R16A PPP1R37 PPP1R9B PPP2R2C PPP2R2D PPP2R5D PPP3CA PPP3CC PPT1 PRADC1 PRAF2 PRDX5 PREB PRELID1 PRELID2 PRELID3B PRICKLE1 PRKAA1 PRKACA PRKAR1A PRKAR1B PRKCZ PRNP PROS1 PROSER3 PRPF31 PRPF38A PRPF8 PRR16 PRXL2C PSIP1 PSMB5 PSMB6 PSMC2 PSMD7 PSMD8 PSME3 PSME4 PSMG3 PTGES3 PTOV1 PTP4A1 PTP4A3 PTPN14 PTPN18 PTPN21 PTPRR PTPRU PTRHD1 PTTG1IP PURB PUS7 PVALB PXDN PXMP2 PXN PYCR1 PYGL R3HCC1 R3HDM4 RAB10 RAB11B RAB11FIP5 RAB13 RAB1A RAB20 RAB23 RAB34 RAB3B RAB5C RAB5IF RAB6B RAB7A RAB8B RABEP1 RABEP2 RABL2B RAC1 RAD23A RAD23B RAD50 RAD51C RALA RALY RANBP1 RANBP9 RANGAP1 RAP1GDS1 RAPGEFL1 RARA RASGEF1C RASGRF1 RASSF1 RASSF2 RASSF4 RBBP4 RBBP7 RBBP9 RBFA RBM14-RBM4 RBM25 RBM3 RBM4 RBM7 RBP4 RBPMS2 RC3H2 RCAN1 RCAN2 REC8 REEP2 RELB RELL2 RETSAT REXO2 RFC1 RFK RFLNB RFNG RFT1 RFX5 RGL1 RGMA RGS16 RGS17 RHBDD2 RHBDF2 RHOB RHOBTB2 RHOQ RIDA RIGI RIN2 RMND1 RMND5B RNASEH1 RNASEH2A RNASEK RNASEL RND3 RNF115 RNF126 RNF141 RNF187 RNF19A RNF19B RNF213 RNF25 RNF26 RNF31 RNF41 RNF43 RNF7 RNFT2 RNPEPL1 ROBO3 ROMO1 ROR1 RPA3 RPL13A RPL14 RPL19 RPL23A RPL27A RPL28 RPL29 RPL30 RPL31 RPL32 RPL37 RPL37A RPL39L RPL4 RPL5 RPL9 RPLP0 RPLP1 RPS11 RPS14 RPS16 RPS19 RPS20 RPS23 RPS27A RPS27L RPS28 RPS29 RPS3 RPS3A RPS5 RPS6KA6 RPS9 RRAGA RRAGD RRBP1 RRM2 RRM2B RRP12 RRP1B RRP7A RSL1D1 RSL24D1 RSRC2 RSU1 RTKN RTL8C RTN1 RTP4 RUBCNL RUNDC3A RUNX2 RUVBL1 RWDD2B RYK S100A11 S100A13 S100A16 S100A2 S100A4 S100A6 S1PR3 SACK1H SAFB SALL4 SAMD1 SAMD11 SAMD9L SANBR SAP30L SARAF SAT1 SBF1 SCAMP4 SCAND1 SCAP SCARA3 SCD5 SCLY SCRIB SCRN1 SCRN2 SDC1 SDC4 SDF2 SDF2L1 SDSL SEC11A SEC14L1 SEC61A1 SEC61A2 SEC61B SEC61G SELENOM SELENON SELENOP SEMA3B SEMA3E SENP1 SENP2 SEPHS1 SEPHS2 SERF2 SERINC2 SERPINB1 SERPINB6 SERPINB8 SERPING1 SERPINH1 SESN3 SETD6 SF3A1 SF3B3 SFXN3 SFXN5 SH2B1 SH3BGRL3 SH3BP4 SH3D19 SH3GLB2 SH3RF2 SHARPIN SHC1 SHC2 SHCBP1 SHISA2 SHISA5 SHLD2 SHROOM2 SIKE1 SIMC1 SIRAL2 SIRPA SLC12A7 SLC18B1 SLC1A3 SLC1A5 SLC20A1 SLC25A16 SLC25A22 SLC25A24 SLC25A26 SLC25A33 SLC25A39 SLC25A4 SLC27A1 SLC29A4 SLC2A1 SLC2A11 SLC2A12 SLC2A4RG SLC2A8 SLC30A6 SLC35E1 SLC36A4 SLC38A1 SLC38A10 SLC39A9 SLC3A2 SLC44A1 SLC67A1 SLC6A6 SLC6A8 SLC75A1 SLC7A11 SLC7A5 SLC7A6 SLC9A9 SLF2 SLFN5 SLITRK6 SLX4IP SMAD4 SMARCB1 SMC4 SMDT1 SMG1 SMIM14 SMIM29 SMO SMOC1 SMPD1 SNAP29 SNAPC1 SNCG SNF8 SNRPA SNRPB SNRPC SNRPD3 SNURF SNX12 SNX17 SNX18 SNX19 SNX3 SOBP SOD1 SOD2 SORBS3 SOWAHC SOX12 SOX2 SOX4 SOX6 SOX9 SP100 SP110 SP140L SPA17 SPATA20 SPCS2 SPECC1 SPECC1L SPG21 SPHK1 SPP1 SPR SPTBN1 SPTBN4 SQSTM1 SRD5A3 SREBF1 SRP68 SRP72 SRPK1 SRPX SRPX2 SRRM2 SRSF2 SRSF5 SRSF8 SRSF9 SSR3 SSTR2 ST13 ST20-MTHFS ST6GAL1 ST6GALNAC6 STARD3NL STARD5 STAT1 STEAP3 STING1 STIP1 STK25 STK26 STK36 STMN1 STRA6 STRAP STRBP STX4 STX8 STYX STYXL1 SUGCT SUGP2 SUGT1 SUMO3 SUN3 SUPT7L SURF1 SV2A SVIL SWT1 SYNGR1 SYNJ2BP SYNJ2BP-COX16 SYS1 SYT11 SYT17 SYT2 SYTL3 SYTL4 SZT2 TACC1 TADA3 TAF10 TAF15 TAF6 TAFA5 TAGLN TALDO1 TANGO2 TARS1 TBC1D15 TBC1D22A TBC1D23 TBC1D5 TBCA TBCD TBCK TCEAL2 TCEAL8 TCERG1 TCF12 TCF25 TCF3 TCF4 TCP1 TCTN3 TEAD2 TEAD3 TEN1 TENT5B TERF2IP TFEB TGFB1I1 TGIF2-RAB5IF TGM2 THAP11 THAP8 THEM4 THOC2 THRA THUMPD2 THY1 TIGAR TIMCC TIMM10 TIMM17A TIMM21 TIMM22 TIMM23 TIMM9 TIMMDC1 TIMP2 TINAGL1 TJAP1 TJP2 TK1 TKFC TLCD1 TLCD2 TLCD3A TLE2 TLE5 TLN2 TLR6 TM2D2 TM4SF1 TM4SF19 TM7SF3 TM9SF1 TM9SF2 TM9SF3 TMBIM6 TMED3 TMED5 TMED7 TMED9 TMEM109 TMEM115 TMEM120B TMEM127 TMEM134 TMEM147 TMEM14A TMEM14B TMEM165 TMEM167A TMEM181 TMEM184A TMEM184C TMEM200A TMEM214 TMEM230 TMEM25 TMEM255B TMEM258 TMEM260 TMEM265 TMEM267 TMEM37 TMEM38B TMEM43 TMEM45A TMEM50B TMEM53 TMEM54 TMEM59 TMEM59L TMEM63A TMEM63B TMEM65 TMEM69 TMEM9 TMEM9B TMOD1 TMPO TMSB10 TMSB15A TMSB4X TMT1B TMTC3 TMX1 TMX3 TNC TNFAIP2 TNFRSF10B TNFRSF21 TNFSF12-TNFSF13 TNFSF13 TNFSF15 TNIK TNNC1 TNRC6C TOMM20 TOMM40L TOMM7 TOP3A TOR1AIP2 TOX2 TP53 TP53I11 TP53INP1 TP53INP2 TPGS2 TPM1 TPM4 TPP1 TPRG1L TPST2 TRADD TRAF1 TRAF3 TRAIP TRAK2 TRAM1 TRAP1 TRAPPC1 TRAPPC10 TRAPPC2L TRAPPC3 TRAPPC6A TRAPPC9 TRIB2 TRIB3 TRIM29 TRIM41 TRIOBP TRIP6 TRIR TRMT112 TRMT1L TRMT5 TROAP TSEN15 TSLIG3A TSN TSNAX TSPAN13 TSPAN17 TSPAN3 TSPAN6 TSPO TSPYL1 TSTD1 TTC17 TTC28 TTI1 TTLL3 TTYH3 TUBA1A TUBA1B TUBA1C TUBA3C TULP4 TUSC1 TUSC3 TVP23C-CDRT4 TXNRD2 TXNRD3 TYK2 TYMS TYRO3 U2AF1 U2AF2 UBA1 UBA52 UBAP2L UBB UBE2D1 UBE2H UBE2J1 UBE2J2 UBE2L3 UBE2M UBE2N UBE3B UBFD1 UBL7 UBXN1 UBXN2A UBXN6 UCP2 UNC119 UNC13B UNC5B UNC5CL UPF3A UPK3BL1 UQCC6 USB1 USP10 USP11 USP22 USP25 USP28 USP3 UTP3 VAMP8 VASH1 VAT1 VCL VCP VIM VIPAS39 VKORC1 VOPP1 VPS16 VPS29 VPS36 VPS41 VPS45 VPS50 VPS8 VPS9D1 VWA5B2 WARS1 WARS2 WASF3 WBP1 WBP1L WDR13 WDR43 WDR45 WDR45B WDR55 WDR77 WDR89 WDR90 WEE1 WFS1 WLS WNK2 WNT5B WRAP73 WSB1 WTAP WWC3 WWP2 XPA XPC XPNPEP3 XPO1 XRCC3 XRCC4 YARS1 YBX2 YBX3 YIPF1 YIPF3 YIPF4 YJU2 YKT6 YPEL1 YPEL3 YTHDC2 YWHAB YWHAE YWHAG YWHAH YY1AP1 ZBED11 ZBED8L ZBTB20 ZC3H12A ZC3HAV1 ZCRB1 ZDHHC11 ZDHHC16 ZDHHC2 ZDHHC5 ZDHHC6 ZDHHC8 ZDHHC9 ZFAND1 ZFAND2A ZFP69B ZFP90 ZFPL1 ZFTRAF1 ZFYVE1 ZMAT5 ZMIZ2 ZMYM5 ZNF106 ZNF175 ZNF185 ZNF207 ZNF260 ZNF268 ZNF280D ZNF362 ZNF410 ZNF512 ZNF544 ZNF558 ZNF592 ZNF598 ZNF609 ZNF618 ZNF655 ZNF662 ZNF667 ZNF672 ZNF696 ZNF697 ZNF703 ZNF76 ZNF778 ZNF860 ZNF865 ZPR1 ZSCAN31 ZXDA ZXDB ZYG11B ZYX

Column: pbio.3002164.s023.xls-Sheet1-Symbol
Caption: of 3′ UTR length and for 942 transcripts (10%; Fig 5B, green dots, and **S10 Table**)  Isoforms showing a significantly differential response of transcript expression between wild-type and CPSF6 knockdown cells upon temperature changes.Information about all 994 isoforms showing a significantly differential temperature response in DGE values (i.e., transcript abundance) between wild-type (WT) and CPSF6-depleted (KD) cells. Columns A-D depict the RefSeq IDs, gene symbols, as well as chromosome and strand information of the corresponding isoforms. Columns E-V contain the DGE values for each of the 3 technical replicates in control (WT) and CPSF6-depleted cells at all 3 tested temperatures, namely 32°C, 37°C, and 39°C. Columns W-Z depict the slope and intercept values of the linear regressions in wild-type and CPSF6-depleted cells, using temperature as independent and DGE values as dependent variables. Columns AA and AB depict corresponding P values and Benjamini–Hochberg corrected P values, respectively, obtained from our statistical test against the null hypothesis that the slopes describing the temperature dependency are identical in wild-type and CPSF6-depleted cells; see Materials and methods for details.(XLS)  Click here for additional data file
Genes (936): AAR2 ABCB1 ABCB9 ABHD12 ABHD2 ABHD4 ABHD5 ABTB1 ACADS ACBD4 ACOT7 ACTB ACTG1 ACTR1A ACVR2B ADA ADAM10 ADAM12 ADD2 ADGRG6 ADRM1 AFTPH AGO3 AGRN AHCY AIG1 AJUBA AK2 AK3 AKIRIN1 AKT3 ALDOC ALYREF ANAPC11 ANAPC15 ANKRD10 ANKRD12 ANO6 ANOS1 ANP32A ANP32B ANXA2 AP1AR AP1M2 AP2M1 APBB2 APOBEC3A_B APOBEC3B APOL2 ARCN1 ARF4 ARF6 ARFGAP1 ARFGEF1 ARFGEF3 ARHGAP11A ARHGAP12 ARHGAP28 ARHGAP8 ARHGDIA ARHGEF12 ARID4A ARL1 ARL6IP4 ARL8B ARPC4 ARPC4-TTLL3 ASF1B ATF5 ATP13A2 ATP1B1 ATP5F1B ATP8A1 ATP9A ATPSCKMT ATXN1 AURKA AURKB AXL B4GALT2 B4GALT5 BABAM1 BAG3 BBS2 BCAT1 BCL2L1 BCL7C BEST4 BEX5 BHLHE40 BHLHE41 BIRC5 BMI1 BMP2 BMP4 BRAT1 BRWD3 BST2 BUB1 BYSL C19orf25 C19orf33 C19orf47 C1QTNF2 C22orf39 C6orf120 CABIN1 CACYBP CADM1 CALM3 CALR CAMK2D CAMSAP2 CANX CAPN2 CAPNS1 CAST CAV1 CBX3 CCBE1 CCDC167 CCDC69 CCDC86 CCDC9B CCN1 CCNB1 CCNB2 CCND3 CCNF CCNI CCT7 CD164 CD320 CDC25B CDC34 CDC37 CDC42 CDC42EP1 CDC50A CDC6 CDCA2 CDCA5 CDCA8 CDH15 CDK16 CDK18 CDK4 CDKN2B CDKN2C CDKN3 CDS1 CDT1 CENPA CENPF CENPM CENPU CEPT1 CFL1 CFL2 CHCHD2 CHLSN CHMP2B CHMP4B CHPF2 CHST2 CKAP2 CLIC4 CLIP3 CLIP4 CMTM7 CNDP2 CNOT1 CNP CNPY3 COA7 COG3 COG6 COL12A1 COL3A1 COMMD3-BMI1 COMMD4 COPB1 COPB2 COX20 COX8A CPEB2 CPNE1 CPNE3 CPOX CPT1B CRELD2 CS CSE1L CSNK1A1 CSTF3 CTDSPL2 CTNNB1 CUL4A CXCL14 CYB561A3 CYB5B CYB5R4 CYCS CYFIP2 DAAM1 DAAM2 DAP DAPK3 DBNDD2 DBT DCAF12L1 DCTPP1 DDB2 DDIT4 DDT DEPDC1B DEPP1 DHFR DHRS11 DHRS2 DKC1 DNAAF2 DNAJB11 DNAJC8 DNAJC9 DNPH1 DONSON DPM2 DPYSL3 DRAM2 DTYMK DUSP1 DUSP9 DYNC1LI2 DYNC2I2 E2F1 EAPP ECI1 EDEM1 EDF1 EFHD2 EFR3A EIF2A EIF2AK2 EIF2S1 EIF3B EIF4EBP1 EIF4G1 EIF4G2 EIF5A EIF5A2 EIF6 ELMOD1 ELOVL5 EMP3 EMX2 ENO1 EP400 EPAS1 EPB41 EPN1 ERAL1 ERH ERI2 ESPL1 EXO1 EXOSC3 EXT1 EZH2 FADS1 FAM110A FAM177A1 FAM81A FANCA FANCE FANCG FARSB FAU FBL FBN2 FBXW5 FCHO1 FEN1 FGD4 FGF1 FHL2 FIGNL1 FIZ1 FKBP3 FLRT2 FMN1 FNDC10 FNDC3A FNDC3B FNIP1 FNIP2 FOXC1 FOXD1 FOXM1 FOXRED2 FSCN1 FTH1 FTSJ3 FUS FXR1 G3BP1 GAB2 GAPDH GBP2 GCN1 GINS2 GLO1 GLS GNAL GNAS GNG5 GOLGA2 GOLGA3 GOLGB1 GPAA1 GPC1 GPR162 GPRC5A GPT2 GRAMD1A GRINA GRK3 GRK6 GRWD1 GSTA4 GSTP1 GTF2A2 GTF2H3 GTF3C3 GTF3C5 GTSE1 H1-10 H2AX H2AZ1 H2AZ2 H2BC12 H2BC5 HADH HAT1 HAX1 HDGF HELZ2 HIC2 HIF1A HINT1 HIPK1 HJURP HK2 HMGA1 HMGN1 HMMR HMOX2 HNRNPA2B1 HNRNPA3 HNRNPAB HNRNPD HNRNPDL HNRNPH1 HNRNPM HOXB13 HP1BP3 HPRT1 HSBP1 HSD17B10 HSD17B14 HSP90AA1 HSPA13 HSPA14 HSPA8 HSPD1 HSPG2 HTT HYOU1 IDH3B IFI6 IFIH1 IFIT2 IFIT3 IFITM3 IFT27 IGF1R IGFBP5 IL18 IL32 ILF2 INO80B INO80E IPO4 IQCJ-SCHIP1 IRF9 ISCU ISG20 JMJD1C JPT1 KANSL1 KARS1 KAT14 KCNMB4 KCTD11 KCTD12 KHDRBS3 KIAA1143 KIAA1217 KIF11 KIF2C KLHL28 KMT2B KPNA2 KPNA4 KPNB1 KRT17 KRT81 LAMA5 LAMC1 LAYN LBH LCOR LCTL LDHA LDHB LEMD1 LGALS8 LGALSL LMNB2 LMTK1 LMTK2 LNPEP LPCAT1 LPIN3 LRBA LRRC49 LSM3 LSM4 LTAP1 LTBP2 LTN1 LUM MACROH2A2 MAD2L2 MAML1 MAN1A1 MAN1C1 MAP2K2 MAP3K2 MAP3K3 MAPK1 MAPK14 MAPK8 MAPK8IP3 MARCHF6 MATR3 MBD1 MC1R MCM4 MCM5 MCM7 MEA1 MED13 MED13L METTL26 MGAT5 MGLL MGP MGRN1 MICALL1 MINDY2 MKLN1 MLLT6 MLST8 MMP16 MMP24 MNT MRGBP MRM2 MRPL15 MRPL41 MRPS17 MRPS6 MTSS2 MUC1 MXD3 MXD4 MYBL2 MYEF2 MYL6 MYO18B MYO19 MYO6 MZT2B NABP2 NADK NAP1L1 NAT16 NAV1 NCAPG NCAPH2 NCBP1 NCKAP1 NCOR2 NDC1 NDFIP2 NDRG3 NDRG4 NDUFA6 NDUFAF3 NDUFAF8 NDUFB9 NDUFC2 NECTIN2 NF1 NFAT5 NFKBIZ NIFK NIPSNAP2 NISCH NKX6-1 NLE1 NME1 NMNAT2 NMU NOCT NOP10 NPM1 NPM3 NQO1 NR1D1 NSD2 NT5C NT5C3A NUBP2 NUDT1 NUSAP1 NUTF2 OAZ1 OGDHL OGG1 OSGIN1 OSGIN2 OSMR OSR2 P3H2 P4HA1 PA2G4 PACSIN3 PAICS PAK4 PANX2 PARD3 PARP1 PARP10 PAXX PCBD1 PCGF5 PCLAF PCYOX1 PCYT2 PDAP1 PDLIM1 PDLIM4 PDP1 PDXDC1 PDZD11 PEA15 PEBP1 PER1 PFN1 PGD PGGHG PHB2 PHETA2 PHF19 PHGDH PHLDA1 PICK1 PIK3R3 PIMREG PINK1 PITPNM1 PKHD1 PKIG PKMYT1 PKN2 PKN3 PLAC8 PLAT PLAU PLAUR PLD3 PLEC PLEKHA1 PLEKHA4 PLIN2 PLK1 PLOD2 PLPP2 PML PNPO PODXL POFUT4 POLD2 POLR1D POLR1E POLR2D POLR2E POLR2L POP4 PPFIBP1 PPIA PPIC PPIH PPP1CC PPP1R12A PPP1R14B PPP2R1B PPP2R2D PPP3CA PPP4R2 PPT1 PRELID1 PRELID3B PRKACA PRMT1 PRNP PROS1 PRPF19 PRR14L PSMB2 PSMB5 PSMC3 PSMD3 PSME3 PSME4 PTBP1 PTMS PTPN18 PTPRM PTPRU PUM2 PXDN R3HDM1 RAB11A RAB14 RAB4A RAC1 RAD18 RAD23A RALA RALY RAN RANBP1 RANGAP1 RAP1GAP2 RASSF4 RBBP4 RBBP7 RBM14 RBM14-RBM4 RBM4 RCAN1 RCCD1 RDH10 RECQL4 REEP2 REEP4 REEP6 RESF1 RFWD3 RGMA RHNO1 RHOA RHOQ RHPN1 RIMKLA RNF145 RNF187 RNF213 RNF216 RNF24 RNF26 RNF43 RORA RPL13 RPL13A RPL23A RPS19 RPS29 RRAS RRM1 RRM2B RRP36 RRP9 RSRC2 RTCB RUNDC3A S100A11 S100A6 SAE1 SAMD1 SAMD4A SAMD9L SAT1 SCARA3 SCARF2 SCFD2 SCHIP1 SCRN2 SDC1 SDC3 SDF2L1 SDK2 SEMA3B SEMA4G SEPHS1 SERINC1 SERINC2 SERP1 SERPINH1 SERTAD1 SETD5 SF3B4 SH3BGRL3 SH3D19 SH3GL1 SH3GL2 SH3GLB2 SHCBP1 SHISA2 SIPA1L1 SIRPA SKA1 SKA2 SLC12A7 SLC20A2 SLC25A10 SLC30A5 SLC35F1 SLC36A4 SLC38A2 SLC39A3 SLC39A9 SLC43A3 SLITRK4 SLMAP SMAD1 SMAP1 SMC4 SMOC1 SNAPC1 SNRNP25 SNRPB SNRPC SNRPD2 SNRPD3 SNRPF SNX16 SNX18 SNX8 SOCS3 SOD1 SORBS1 SOX12 SOX4 SP100 SP110 SPAG5 SPATA33 SPCS2 SQSTM1 SRD5A3 SRM SRP54 SRRM2 SRRT SRSF2 SRSF8 SSH1 SSRP1 STARD10 STARD7 STAT1 STAT2 STAT5B STIMATE STIP1 STK40 STMN1 STOM STX4 SUDS3 SUFU SUMO3 SURF1 SWAP70 SZT2 TAB2 TACC2 TADA3 TAF10 TAF7 TAGLN2 TANC2 TAOK3 TAX1BP1 TBC1D20 TBC1D32 TCF4 TDRKH TEAD3 TEDC1 TEDC2 TESC TGFA TGFB2 TGFBI TGFBR2 TGM2 THOC5 TIAM1 TIMM10 TIMP2 TK1 TLCD5 TM2D1 TM7SF3 TM9SF2 TMA7 TMBIM6 TMED5 TMEM109 TMEM134 TMEM160 TMEM181 TMEM184A TMEM214 TMEM25 TMEM37 TMEM54 TMEM8B TMEM97 TMPO TMTC1 TMX4 TNFRSF10B TNFRSF12A TNFRSF21 TOMM34 TOP2A TOR1AIP1 TPD52 TPM1 TPM2 TPRKB TPX2 TRA2B TRAPPC6A TRERF1 TRIM47 TRIO TRIP12 TRMT1L TRMT5 TSEN15 TSNAX TTC17 TTC21B TTK TTYH3 TUBA1B TUBA1C TUBA3C TUBB4B TUBB6 TUBG1 TXNIP TXNL4A TYMS U2AF2 UBALD2 UBB UBC UBE2C UBE2H UBN1 UBXN6 UCK1 UFSP2 UGCG ULK1 USB1 USO1 USP1 USP32 UTP4 VAMP8 VDAC3 VEZF1 VPS37B VPS9D1 WBP1L WBP2 WDR77 WDR83OS WEE1 WFS1 WLS WNT5B WSB1 XRCC4 XRCC6 YBX2 YIF1A YIPF2 YIPF5 YWHAB YWHAG ZBTB11 ZBTB20 ZBTB38 ZC3HAV1 ZFHX3 ZFP36L1 ZMAT5 ZNF653 ZNF703 ZNF704 ZNFX1 ZNRF2 ZWINT ZXDA ZYG11B ZYX
